Paper: PMC12630608
Source: Rummagene, which extracts columns of genes from supplementary tables. Genes are given as human symbols even where the study used another organism, and not in the table's order.

Column: 41598_2025_23707_MOESM1_ESM.pdf-22-Unnamed_0; 41598_2025_23707_MOESM1_ESM.pdf-23-Unnamed_0
Genes (30): ACVR2B, FGFR1, CSF1R, PRKCE, PRKACA, RPS6KA5, ACVR2A, EPN3, ALK, PTK2, KDR, PKN1, TEK, LTK, MAPK4, RET, RPS6KA3, MET, FLT3, MST1R, PDGFRB, RPS6KA4, VRK2, PRKCB, PKN2, PRKCQ, VRK1, GRK4, MAP3K5, PRKCZ

Column: 41598_2025_23707_MOESM1_ESM.pdf-24-Unnamed_0; 41598_2025_23707_MOESM1_ESM.pdf-25-Unnamed_0
Genes (30): LIMK2, AXL, FLT4, BUB1B, DLG1, MAP3K21, HIP1R, SRMS, BIRC6, AURKB, MAP4K4, MINK1, HECTD1, STYK1, MAST2, FGFR2, ERN1, STK4, RPS6KA1, BUB1, TRIO, PAK3, SH3GL3, MKNK1, TRIM27, WWP1, MAP2K2, SH3GL1, BLK, SRPK1

Column: 41598_2025_23707_MOESM1_ESM.pdf-26-Unnamed_0; 41598_2025_23707_MOESM1_ESM.pdf-27-Unnamed_0
Genes (28): CDK11B, SH3GL2, PKN3, MAP2K6, PRKX, STK3, WWP2, BRAF, HUWE1, PRKACB, CHEK2, CPNE1, OASL, TTN, UBE2Q1, NEK6, ROS1, PRKN, SCN8A, SCNN1A, TNIK, PRKG2, IKBKB, PRKCD, ITCH, LRSAM1, RUNX1, GGA2

Column: 41598_2025_23707_MOESM1_ESM.pdf-28-Unnamed_0; 41598_2025_23707_MOESM1_ESM.pdf-29-Unnamed_0
Genes (28): RNF40, AURKC, PIK3R3, ROCK1, UBR5, MYO3A, PBK, TRAIP, PIK3R4, CAMK2G, LRRK1, ERBB2, MAP2K1, MYO10, SIK3, DDR2, AVPR1A, EPB41, STK36, PAK2, SLK, DOCK1, KIF1B, AP2A2, MYO7A, TRIP12, TAOK2, LATS1

Column: 41598_2025_23707_MOESM1_ESM.pdf-30-Unnamed_0; 41598_2025_23707_MOESM1_ESM.pdf-31-Unnamed_0
Genes (29): RPS6KA6, PGR, SORBS2, MAPK11, THRA, MAPK7, TIE1, TNKS2, NLK, PTK7, DYRK1A, BIN1, NEK7, TNK2, IKBKE, STK39, ROCK2, ZAP70, MAPK12, JAK3, RUNX3, RPS6KL1, PRKACG, ELL, CDKL2, ULK4, PLA2G4A, AKAP13, CLK1

Column: 41598_2025_23707_MOESM1_ESM.pdf-32-Unnamed_0; 41598_2025_23707_MOESM1_ESM.pdf-33-Unnamed_0
Genes (26): ULK1, STK11, POU5F1, HECW2, USP7, ITSN1, AXIN2, TRIM9, MAPK6, UNC13D, SPTAN1, TAOK1, MAPK10, CREB5, MAP3K1, EZR, TRAF5, STARD13, EIF2AK1, PLK3, AMOTL2, PLCB3, TP53BP2, NEK1, RYR2, RIPK3

Column: 41598_2025_23707_MOESM1_ESM.pdf-34-Unnamed_0; 41598_2025_23707_MOESM1_ESM.pdf-35-Unnamed_0
Genes (29): ACVR1B, MAGI1, AMHR2, ACVRL1, SMURF1, PAK1, EEA1, RIMS2, SH3KBP1, DIXDC1, PLCD3, MAP3K8, SMAD2, UBQLN4, SMAD3, MAP3K4, CACNB2, ITSN2, PTPN3, NF2, NOTCH3, HGS, SPTA1, PLK1, ACVR1, CACNB1, JAK1, SMAD4, MAP4K1

Column: 41598_2025_23707_MOESM1_ESM.pdf-36-Unnamed_0; 41598_2025_23707_MOESM1_ESM.pdf-37-Unnamed_0
Genes (30): TNK1, TNKS, RNF11, TESK1, IRAK1, HERC2, RASGRP1, COL4A3, CYTH3, DGKH, DEF6, ARNT2, EDNRB, FOS, JAK2, MAPK13, MAP3K1, RORA, PTK2B, MAPK15, CARD16, RDX, PJA1, TCERG1, TESK2, MAP3K3, MAPK9, CARD10, PACSIN1, HIVEP1

Column: 41598_2025_23707_MOESM1_ESM.pdf-38-Unnamed_0; 41598_2025_23707_MOESM1_ESM.pdf-39-Unnamed_0
Genes (25): GUCY2F, STK10, TSPOAP1, NEK4, RASL11A, ARAP3, ULK3, PIKFYVE, RNF20, SPEG, CDK11A, NRK, RNF213, CPNE3, FNBP1L, POMK, SACS, SNX25, PCLO, WNK3, AREL1, MYO7B, LMTK1, MAST4, KALRN

Column: 41598_2025_23707_MOESM1_ESM.pdf-40-Unnamed_0; 41598_2025_23707_MOESM1_ESM.pdf-41-Unnamed_0
Genes (29): HIPK1, MAP3K7, SNCAIP, ERBB3, TRAF2, CARD14, TLN2, YY1, RAB14, ERBB4, RHOU, SCN2A, CARD11, SVEP1, RAI14, YAP1, NR1H2, STRADB, LIMK1, PLAGL1, MAPK14, SCN5A, UBE2D2, EGFR, MAPK8, MAPK3, SF3A1, CACNB4, RAB22A

Column: 41598_2025_23707_MOESM1_ESM.pdf-42-Unnamed_0; 41598_2025_23707_MOESM1_ESM.pdf-43-Unnamed_0
Genes (26): CDK16, EPHB2, DYRK1B, PAK4, IRAK2, NEDD4L, LNX1, MAP2K3, KSR2, ARAF, MARK3, CHFR, SYT9, AR, MKNK2, RLIM, HERC1, ATF6, RNF128, SYNGAP1, DTX3L, MAP3K1, PAK6, UBE3A, KSR1, DAPK1
